Paper: PMC9746906
Source: Rummagene, which extracts columns of genes from supplementary tables. Genes are given as human symbols even where the study used another organism, and not in the table's order.

Column: jciinsight-7-156485-s140.pdf-2-Supplementary_Table_4
Caption: Supplemental data
Genes (15): IL13, KIR2DL3, CD276, ADORA2A, ARG1, KIR2DL2, BTLA, IL4, IDO1, HAVCR2, CTLA4, KIR2DL1, CD274, EDNRB, IL10

Column: jciinsight-7-156485-s140.pdf-4-LAG3
Caption: Supplemental data
Genes (42): ICOSLG, HMGB1, IL1A, CD40, TNFRSF9, ENTPD1, PRF1, IFNA2, CXCL10, IL2RA, TIGIT, VSIR, PDCD1, CXCL9, TLR4, TNF, TNFRSF18, GZMA, BTN3A2, SELP, ITGB2, VEGFB, CCL5, ICAM1, ICOS, TNFRSF4, VEGFA, CD70, CD28, CX3CL1, IL2, SLAMF7, IFNA1, CD27, TGFB1, VTCN1, CD40LG, IL1B, IFNG, TNFRSF14, CD80, BTN3A1

Column: jciinsight-7-156485-s140.pdf-5-NRAS
Caption: Supplemental data
Genes (22): ULK1, KRAS, PIK3R1, RPTOR, GRB10, PIK3R3, PIK3CA, PIK3CG, MTOR, ATG13, RB1CC1, FOXO1, FOXO3, RHEB, BAD, RICTOR, PDK1, PIK3R2, TSC2, EIF4EBP1, PIK3CB, FOXO4

Column: jciinsight-7-156485-s140.pdf-5-MCM10
Caption: Supplemental data
Genes (34): POLD4, RFC1, RFC4, RPA2, ORC3, MCM7, POLE, MCM6, UBA52, ORC2, RPA4, POLA1, RFC3, ORC1, PRIM2, MCM3, POLD3, RFC2, POLD1, RPA3, RPA1, POLE2, UBC, RFC5, ORC6, POLA2, MCM2, MCM5, ORC4, MCM4, POLD2, PCNA, PRIM1, ORC5

Column: jciinsight-7-156485-s140.pdf-5-CXXC1
Caption: Supplemental data
Genes (35): KANSL1, KDM6A, KMT2D, LAS1L, DYDC1, HCFC1, DPY30, PAGR1, MCRS1, PAXIP1, PRDM4, PELP1, DYDC2, HDAC2, KMT2C, MEN1, KAT8, PHF20, KMT2B, HCFC2, PRMT5, INO80C, PRPF31, EZH2, KDM6B, EZH1, HDAC9, E2F6, MGA, NCOA6, JARID2, RBBP4, KMT2A, MAX, EED

Column: jciinsight-7-156485-s140.pdf-5-SCD
Caption: Supplemental data
Genes (18): FADS2, UCP1, GTF3A, CPT2, OLR1, ADIPOQ, ANGPTL4, PLIN1, LPL, SLC27A4, GK, MMP1, SCP2, FABP3, KLK15, FABP1, SLC27A1, PPARG

Column: jciinsight-7-156485-s140.pdf-6-AKT1
Caption: Supplemental data
Genes (5): HRAS, NOS3, PTEN, GSK3B, CDKN1B

Column: jciinsight-7-156485-s140.pdf-6-CDC6
Caption: Supplemental data
Genes (5): CDK2, CDC7, GMNN, DBF4, CDT1

Column: jciinsight-7-156485-s140.pdf-6-ABI1
Caption: Supplemental data
Genes (5): DNAL4, SH2B3, PTPRU, CDH5, RANBP9

Column: jciinsight-7-156485-s140.pdf-6-PCNA
Caption: Supplemental data
Genes (5): RPA3, POLD2, MSH2, RPA2, POLD4

Column: jciinsight-7-156485-s140.pdf-6-ASH2L
Caption: Supplemental data
Genes (5): CBX5, BOD1, BACC1, BOD1L1, CHD8

Column: jciinsight-7-156485-s140.pdf-6-AQP7
Caption: Supplemental data
Genes (5): CYP7A1, CYP8B1, ME1, NR1H3, CYP27A1

Column: jciinsight-7-156485-s140.pdf-7-MSH6
Caption: Supplemental data
Genes (17): GTF2H3, ERCC5, RAD23B, RFC1, RFC2, RFC5, POLE, ERCC1, ERCC6, XPA, ERCC4, MSH3, GTF2H1, GTF2H2, RFC3, RFC4, ERCC8

Column: jciinsight-7-156485-s140.pdf-7-TAF1
Caption: Supplemental data
Genes (5): TAF7, TAF9, UTY, TAF6, TAF4

Column: jciinsight-7-156485-s140.pdf-8-PCNA
Caption: Supplemental data
Genes (8): RPA1, LIG1, MSH2, POLD3, RPA2, POLD4, RPA3, POLD2

Column: jciinsight-7-156485-s140.pdf-8-FRS2
Caption: Supplemental data
Genes (8): COL9A3, WWP1, COL9A1, CHD4, COL9A2, CHEK1, COL11A1, ADAP1

Column: jciinsight-7-156485-s140.pdf-8-PSMB7
Caption: Supplemental data
Genes (8): PSMC2, PSMC1, PSMC4, PSMC6, PSMB9, PSMC5, PSMB8, PSMC3

Column: jciinsight-7-156485-s140.pdf-8-RBBP5
Caption: Supplemental data
Genes (8): SUZ12, SETD1A, RUVBL2, SENP3, RNF2, RBBP7, RUVBL1, SETD1B

Column: jciinsight-7-156485-s140.pdf-11-PSMA1
Caption: Supplemental data
Genes (20): PSMB2, PSMB6, PSMC3, PSMB4, PSMA3, PSMB9, PSMA5, PSMC1, PSMB1, PSMB10, PSMB8, PSMA6, PSMB3, PSMC2, PSMA4, PSMA7, PSMC4, PSMB7, PSMA2, PSMB5

Column: jciinsight-7-156485-s140.pdf-11-GRB7
Caption: Supplemental data
Genes (20): CD274, GRB10, CYFIP2, PTPN18, DNM3, RAPGEF1, LRIG1, GABRG3, GABRG2, GALNT3, EPN1, GTF2F1, SIN3A, NELFB, SH3KBP1, FGF20, GFAP, GTF2F2, SHC2, GRIN2B

Column: jciinsight-7-156485-s140.pdf-11-BRCA1
Caption: Supplemental data
Genes (20): BRCA2, POLR2B, PRKDC, POLH, RAD50, POLR2C, POLR2A, POLR1A, XRCC4, NBN, MNAT1, XRCC6, XRCC5, RAD23A, CCNH, MRE11, CDK7, RAD51, CETN2, XRCC1
